Source: Rummagene, which extracts columns of genes from supplementary tables. Genes are given as human symbols even where the study used another organism, and not in the table's order.

Genes (489): ABAT, ABCA1, ABCA8, ABTB2, ACKR3, ACP3, ACTN1, ACTN2, ADA2, ADAD1, ADAMDEC1, ADAMTS9, ADAMTSL1, ADD2, ADGRD1, ADGRL2, ADORA2A, AFF3, AGAP1, ALCAM, ALDH1A1, ALDOC, AMIGO2, ANKRD20A1, ANKRD30A, ANO9, AP3M2, APBA2, ARHGAP15, ARHGAP24, ARHGAP6, ARHGDIB, ARHGEF10, ARMC12, ARPP21, ARRDC4, ATF6, B3GNT7, BAGE, BAIAP2L1, BCL11A, BCL2A1, BLNK, C7orf33, CA8, CA9, CACNA2D1, CACNB2, CALD1, CALHM3, CASP1, CAV2, CAVIN2, CCL20, CCL5, CCR10, CD14, CD24, CD3D, CD4, CD48, CD55, CD83, CD9, CDC42EP3, CDC42EP5, CDH12, CDH13, CDH4, CELF2, CEP15, CFB, CHI3L1, CHMP1B, CHN1, CHN2, CHPT1, CHST15, CKAP4, CLCN4, COBLL1, COL16A1, COL1A1, COL25A1, COL4A1, COL4A2, COL6A3, CPA5, CPNE4, CPVL, CR2, CREB5, CRIM1, CSMD1, CSRP2, CST11, CSTA, CTAG1B, CTAG2, CTNND1, CXADR, CXCL11, CXCL12, CXCL14, CXCL8, CXCR5, CYB5R2, CYP1A1, CYP1B1, CYP26B1, CYRIA, DAPK1, DENND4C, DGKG, DGKI, DIP2C, DLGAP1, DMRT3, DNAH6, DNAH9, DNAJB5, DNM1, DNM3, DOCK4, DPP6, DUSP4, EEF1A2, EGFR, ELAVL2, ELAVL4, ELMOD1, EMP2, EN1, ENAH, ENTPD1, EPB41L3, EPB41L5, EPHA3, ERG, ESRRB, ESYT3, EYA1, EYA2, F5, FABP6, FADS1, FBLN5, FBXL7, FCGBP, FCGR2B, FCGR2C, FCRLA, FGF12, FGF2, FGF7, FGFR2, FGFR3, FOLH1, FOXA2, FOXC1, FOXF2, FOXP2, FOXR2, FTH1, FXYD6, FYN, FZD10, GAB1, GALC, GALM, GALNT17, GALNT5, GATB, GDF15, GHSR, GIMAP2, GIMAP6, GKN1, GLUD1, GNA15, GPC4, GPC5, GPR158, GPR39, GPR65, GRAMD2B, GRB14, GRIA4, GRIN2C, GRK4, GRM8, HBE1, HBG2, HGF, HLA-DRB4, HNMT, HOXC13, HR, HRK, HSPA1A, HSPB3, HTR2B, HUNK, IGFBP2, IGSF11, IL12B, IL17B, IL17F, IL18RAP, IL1RAP, IL21, IL23R, INSL6, ITGB2, ITGB8, ITGBL1, IVL, JAM3, KCNH2, KCNN2, KCNN3, KCNQ1, KCNQ2, KIAA1210, KIF6, KLF9, KLHL29, KRT20, KYNU, LAMC1, LAPTM5, LDB2, LEF1, LETM1, LGALS2, LGMN, LGSN, LHFPL3, LHX8, LNX1, LOXL2, LRCH2, LRIG1, LRRK2, LRRTM4, LUM, MAF, MAGEA1, MAGEA10, MAGEA11, MAGEA12, MAGEA3, MAGEA4, MAGEA6, MAGEA9, MAGEB1, MAGEB2, MAGEC1, MAML3, MAP7, MARCKS, MARCKSL1, MBP, MDFIC, MECOM, MED13L, MEGF10, MEX3B, MGMT, MICU3, MID1, MISP, MLIP, MMP12, MSRA, MYH8, MYO1D, MYOCD, NAV1, NAV3, NCKAP5, NEDD9, NETO2, NFASC, NHS, NHSL1, NLGN4X, NLRP11, NLRP3, NLRP4, NLRP5, NLRP7, NME7, NOL3, NOS1AP, NPAS3, NRCAM, NRG1, NRG2, NRG4, NRIP1, NRP1, NRP2, NRTN, NRXN1, NRXN2, OAT, OLFM3, OR51B4, OTX2, PARD3, PARM1, PASD1, PATJ, PBX1, PCDH7, PDE4B, PDE9A, PDGFRA, PDLIM2, PELI2, PHACTR1, PHKA2, PIEZO2, PIWIL1, PLEK, PLOD2, PLPP3, PLS3, PLXNC1, PLXND1, PPARD, PPARGC1A, PPDPFL, PPP2R3A, PPP4R4, PRAC1, PRAF2, PREP, PRG4, PRRG4, PRRX1, PSD3, PTK2B, PTPN3, PTPRF, PTPRN2, PTX3, PYROXD2, QPRT, RAB17, RAD9B, RANBP17, RAPGEF5, RASGEF1B, RASGRF1, RASGRP4, RBFOX1, RBMS3, RGS12, RGS5, RHOBTB3, RHOH, RNF144B, ROBO1, ROBO2, RORA, RPS6KA2, RSPH1, RTN1, RUNX1T1, SCN2A, SDC2, SELENOM, SELL, SEMA6D, SERPINA1, SERPINA2, SERPINA6, SERPINE2, SERPINF1, SERTAD4, SEZ6L2, SGPP2, SH3D19, SHANK3, SHTN1, SIPA1L2, SLAMF7, SLC16A9, SLC1A3, SLC22A1, SLC22A23, SLC2A13, SLC35F4, SLC43A3, SLC6A6, SLC7A2, SLC8A1, SLIT2, SMOC2, SNCAIP, SNTG2, SORCS3, SORL1, SOSTDC1, SOX1, SPARC, SPART, SPATA9, SPIC, SPON1, SPTBN1, SSX1, SSX2, SSX3, SSX4, SSX5, ST3GAL6, ST8SIA1, STAP1, STC1, STK33, STMN4, SULF1, SULF2, SULT1C2, SV2B, SWAP70, SYNJ2BP, SYTL4, TAGAP, TANC1, TBX3, TBX5, TCEAL7, TCEAL8, TCEAL9, TCL1A, TFAP2B, TFAP2C, TFEC, TFPI, THBS2, THRSP, TLK1, TLN2, TLR7, TMEFF1, TMEM131L, TMOD2, TNFAIP6, TNFRSF4, TNFSF9, TNK2, TNS3, TPCN2, TPM2, TPO, TRA, TRIM2, TRIM22, TSPOAP1, TUBAL3, UBASH3A, UBE2E2, UNC13C, UPB1, WNT5A, YBX3, ZAP70, ZBTB10, ZFHX3, ZNF140, ZNF157, ZNF208, ZNF268, ZNF280B, ZNF300, ZNF345, ZNF385B, ZNF462, ZNF468, ZNF492, ZNF568, ZNF804A, ZNF875, ZNF91, ZPBP2
Column: pone.0138416.s006.xls-Tabelle1-Gene_Symbol
Caption: **S2**  Top 1000 overexpressed genes.(XLS)  Click here for additional data file

Genes (517): AASS, ABCA13, ABHD4, ABHD5, ACAP1, ACOT2, ACP5, ACRV1, ADA, ADAM22, ADAMTS6, ADGRF3, ADGRG2, AFAP1, AFF2, AGFG2, AK7, AKAP12, ALDH3A2, ALG9, ALOX5, AMFR, AMPD1, AMPH, ANGPT1, ANGPTL4, ANKRD37, ANXA8, AOAH, AOPEP, AP3B2, APBB1IP, APLP1, APOL4, AQP11, AQP4, AREG, ARL4A, ARL4D, ASAP2, ASB13, ATP2A3, ATP8A1, ATP8B4, AVPR1A, B4GALT1, BACH2, BCAS1, BCL2L11, BCL7A, BCO2, BDH1, BHLHE41, BHMT, BHMT2, BID, BIK, BLVRA, BMPR2, BSPRY, BTBD16, BTBD9, C18orf54, C1orf21, C20orf144, C9orf152, CA10, CABLES1, CACNA1G, CAND2, CAPN14, CAPS2, CAPZA1, CATSPERT, CBS, CCDC110, CCDC80, CCNA1, CCR7, CD160, CD2, CD209, CD226, CD47, CD63, CD80, CDKN2A, CELF5, CENPV, CERS6, CH25H, CHFR, CISH, CLEC4F, CLIC5, CLIP4, CLN8, CLPS, CNKSR2, COL14A1, COL4A3, COL4A5, CORIN, CPNE8, CPT1A, CRAT, CRIP1, CSHL1, CSPG5, CTDSPL, CTHRC1, CTLA4, CTPS2, CTSF, CTSZ, CXCL16, CYGB, CYLD, CYP19A1, CYP2R1, CYP4Z1, DAOA, DCBLD1, DESI2, DGKE, DHRS4, DIAPH2, DIO2, DISC1, DLG5, DLL1, DLX4, DLX6, DMAC2L, DMRT2, DNAH1, DNAH5, DNER, DPYSL3, DRC2, DSEL, DSG4, DTX3, DTX3L, DUOX2, DUSP19, DYNLT3, EDARADD, EDIL3, EDNRA, EFHC2, EHF, EIF1AY, EIF4E3, ELF5, ELOVL7, EML2, EMP1, EPHA10, EPHB1, EPPK1, EPS8L2, ERBB4, EYA4, FA2H, FARP1, FBXO25, FBXO32, FCER2, FECH, FGF9, FHOD3, FITM2, FMN2, FN1, FNDC3A, FOXD1, FRG2, FRZB, FUCA2, FUT8, FZD6, G2E3, GABARAPL1, GAL3ST2, GALNT14, GATA2, GCAT, GCSAM, GFRA1, GGA2, GLDC, GLIPR1, GNAL, GNGT2, GPHN, GPR18, GPR183, GPR87, GSN, GSTA4, GTF2IRD2, GYPA, GZMB, H1-0, H2AC8, H3C3, HAO2, HBEGF, HBS1L, HDAC5, HDGFL3, HDHD3, HERC2, HERC5, HIPK2, HLA-DQA1, HNF4A, HOMER2, HOXA10, HOXA9, HOXB7, HSD17B12, HSF2BP, HUS1, ICAM3, ICE1, IDS, IFI44, IFT27, IGF1, IGHMBP2, IL3RA, IL4, IL9, ILDR1, INA, INHBA, IRF6, IRS2, ITGA4, ITGB3, ITM2B, ITPR3, JAG1, KCNK2, KIF5A, KIFBP, KLF7, KLHL10, KLHL14, KLHL4, KRT78, KRT79, LDB1, LDLRAD4, LEMD1, LEPR, LGALS8, LMCD1, LMO1, LMO4, LRP11, LRP6, LSR, LY6E, MAL, MAOA, MAST4, MBD2, MC2R, MCCC1, MCOLN3, ME3, MEF2C, METRNL, MFAP5, MICAL2, MKKS, MLYCD, MOS, MPDZ, MS4A2, MSH4, MSRB3, MTFR2, MTUS2, NAIF1, NAV2, NCAM1, NCKAP1, NCOA2, NDUFA2, NEFH, NEK1, NFIX, NKX3-1, NLGN4Y, NNMT, NPAS2, NPL, NRXN3, NSMAF, NTN1, NUDT12, NUP210, NUSAP1, OCIAD2, OR8D1, OSBPL10, OSBPL1A, OSMR, P2RX5, P2RY8, P4HA2, PABPC5, PAK3, PALM2AKAP2, PARD3B, PARP9, PARVA, PAX5, PAX6, PAX8, PCDH7, PDE3A, PDE3B, PDZRN3, PECAM1, PERP, PEX11A, PEX5L, PHACTR2, PHF8, PHGDH, PHKA1, PHLDB2, PLA2G4A, PLAGL1, PLCE1, PLEKHA1, PLEKHA5, PLEKHA8, PLIN2, PLN, PLXNA3, PNPLA4, PPP2R1B, PRSS16, PSG5, PSPC1, PTK6, PTTG1IP, RAB32, RAB37, RAB3GAP1, RAB4A, RAB6B, RAB7B, RBKS, RBM15, RCBTB2, RCSD1, RDH10, RET, RFX3, RGPD8, RGS16, RGS9, RIN2, RNASE4, RNF6, RORB, RP1, RPA4, RPL4, RTL8C, RUNX1T1, S100A2, S100A6, S100P, SAMD3, SAMD9L, SATB2, SCAND3, SCOC, SERPINB1, SERPINB5, SETBP1, SETMAR, SGSM1, SH2D1B, SH3RF2, SIAH1, SIX1, SKAP2, SLC25A24, SLC26A4, SLC26A7, SLC35F3, SLC39A14, SLC40A1, SLC4A5, SLC9A7, SLCO1A2, SLCO1C1, SMARCE1, SMIM3, SNTB1, SNX21, SOCS6, SOFU1, SORBS1, SOWAHC, SOX4, SPAG16, SPATA13, SPDYA, SPIN3, SPINK1, SPINT2, SPOCK3, SPP1, SRMS, STARD7, STK32A, SUSD1, SUSD3, SYMPK, SYNE2, SYNJ2, TAF8, TBX1, TBX18, TFAP2A, TFCP2, TFF1, TFPI2, TGFBR2, TGM4, TIMD4, TIRAP, TLE1, TLE4, TM6SF1, TMEM131, TMEM17, TMEM273, TNIP3, TNRC6C, TPM1, TRAF3IP2, TRAF5, TRAPPC3L, TRD, TRDMT1, TRIM43, TRIM58, TRIM7, TRIO, TRMT2B, TRPA1, TRPM3, TRPS1, TSGA10, TSGA13, TSHZ2, TSPO, TTC39C, TTLL3, TUBB6, TXNIP, UCP2, UCP3, ULK2, UPF3A, UROS, USP2, USP43, USP51, USP9Y, UTS2, VAPA, VAV3, WNT5B, YES1, YTHDC1, ZBTB16, ZDHHC13, ZFHX4, ZFP90, ZFPM2, ZNF10, ZNF112, ZNF182, ZNF224, ZNF254, ZNF264, ZNF266, ZNF280D, ZNF3, ZNF318, ZNF333, ZNF382, ZNF502, ZNF506, ZNF532, ZNF544, ZNF547, ZNF558, ZNF559, ZNF586, ZNF605, ZNF711, ZNHIT3, ZNRF3, ZSCAN16
Column: pone.0138416.s007.xls-Tabelle1-Gene_Symbol
Caption: S2 and **S3**  Top 1000 underexpressed genes.(XLS)  Click here for additional data file

Paper: PMC4583255
